Paper: PMC8695280
Gene lists read by software from the paper's tables and supplementary files (Rummagene). Names were converted to human gene symbols, whatever the organism studied; row order is not kept.

Column: main.nxml--Category
Caption: The top 10 up-regulated and down-regulated genes in GPM-exposed cells are listed in **Table 1**  Top 10 up-regulated and down-regulated genesUp-regulated genesADM2NUPR1FAM129APCLOBEX2STK32AEPGNSGCGIL11Down-regulated genesGDF3EDN1AQP1TIMP3ZNF367SGSM1CCL2GIMAP8SLCO2A1
Genes (18): ADM2, AQP1, BEX2, CCL2, EDN1, EPGN, GDF3, GIMAP8, IL11, NIBAN1, NUPR1, PCLO, SGCG, SGSM1, SLCO2A1, STK32A, TIMP3, ZNF367
